Source: Rummagene, which extracts columns of genes from supplementary tables. Genes are given as human symbols even where the study used another organism, and not in the table's order.

Genes (8): IGF1 IGF2 IGFBP1 IGFBP2 IGFBP3 IGFBP4 IGFBP6 IGFBP7
Column: nutrients-13-02432.nxml--Parameters
Caption: proteins’ genes are presented in Figure 2, while the expression values are presented in **Table 6**  The expression values of IGF and IGFBP proteins’ genesIGF1IGF2IGFBP1IGFBP2IGFBP3IGFBP4IGFBP5IGFBP6IGFBP7

Genes (9): IGF1 IGF2 IGFBP1 IGFBP2 IGFBP3 IGFBP4 IGFBP5 IGFBP6 IGFBP7
Column: nutrients-13-02432.nxml--Gene

Paper: PMC8308664
